Gene lists read by software from the paper's tables and supplementary files (Rummagene). Names were converted to human gene symbols, whatever the organism studied; row order is not kept.

Genes (7): PDGFA, EFEMP2, EMP3, CBR1, LGALS3, STEAP3, TIMP1
Column: 12935_2020_Article_1571.nxml--Gene
Caption: significantly enriched in the EMT pathway (the NES was -1.60 (NOM p value = 0.0**2**)  Random forest graph screening of genes with MDG > 4 (strong correlation with age factors)EFEMP2highlowPDGFATIMP1STEAP3LGALS3CBR1EMP3

Genes (29): SERPINA3, IGFBP3, SDC4, TMEM158, EGFR, NNMT, DPYD, F3, ANXA1, PTX3, PDGFA, PMP22, SERPINE1, ADM, LGALS3, VEGFA, TNFAIP6, EFEMP2, IGFBP2, TNC, SCG2, CCL2, EMP3, TIMP1, SCG5, TAGLN, POSTN, CBR1, STEAP3
Column: 12935_2020_1571_MOESM3_ESM.xlsx-Sheet1-NAME
Caption: analysis between the groups of patients over and under 40 years old (Additional file **3**)  Additional file 3: Table S2. Differentially expressed genes

Paper: PMC7545944
